Source: Rummagene, which extracts columns of genes from supplementary tables. Genes are given as human symbols even where the study used another organism, and not in the table's order.

Genes (12): BRCA1, PTEN, TP53, RAD51D, BRCA2, PALB2, BARD1, RAD51C, CDH1, ATM, STK11, CHEK2
Column: main.nxml--Gene
Caption: risk genes that have been associated with BC development and these are detailed in **Table 1**  High and moderate penetrance BC risk genes and the lifetime BC risk that they confer. Adapted from [[6], [7], [8], [9], [10], [11], [12], [13], [14], [15], [16], [17], [18], [19], [20]]BRCA1BRCA2TP53PTENSTK11CDH1ATMCHEK2PALB2BARD1RAD51CRAD51D

Paper: PMC9982311
